Gene lists read by software from the paper's tables and supplementary files (Rummagene). Names were converted to human gene symbols, whatever the organism studied; row order is not kept.

Genes (164): EMP1, ALDH3A1, TMPRSS11D, CFD, LYPD3, KRT17, ACKR1, SERPINE1, COX7A1, IGF2BP3, CRISP3, SEMA3C, CRYAB, MMP9, FAP, COBL, MGLL, BARX2, COL4A1, SLPI, CD24, TNC, PITX1, PPL, CSTA, KRT19, ACP3, TSPAN8, PIP, CCL2, MUC5B, TGFBI, KRT15, IVL, ADH7, COL6A3, RBP1, SPRR1A, MT1X, SPINK5, SULF1, PLAU, FHL1, THBS2, SPARC, LPIN1, MMP3, TTN, MMP13, PGD, ALOX12, COL11A1, LGALS1, FOSB, COL3A1, ANXA1, ITM2A, MAL, MYBPC1, NMU, SPP1, ENDOU, CEACAM5, SERPINB2, MAGEA4, TNNC1, RRAGD, LUM, TPM1, ECM1, MYH2, SCNN1A, COL4A2, SLURP1, HPGD, MYH7, MMP10, ZNF185, CDH11, DNASE1L3, TNNI2, KLK11, MB, CSTB, PRSS3, LAMC2, NEBL, ISG15, PRR4, COL5A2, HBB, CXCL8, PSCA, FAT1, LAMB1, SASH1, TFF3, LY6D, FEZ1, LAMB3, S100A9, POSTN, TGM1, PPP1R3C, LCN2, MMP12, PTN, APOD, GPX3, CYP3A5, TMT1A, KRT4, DUSP5, S100A8, ABLIM1, AZGP1, PLAGL1, MYO1B, BLNK, NEFL, LAMA3, CRYBG1, NEB, DDIT4, CTSC, COL1A2, GPD1L, MMP11, GSDME, ATP2A1, COL16A1, KRT13, MYL1, STATH, PRSS23, IL1RN, MALL, ACTA1, SPARCL1, AQP3, KLK13, SCEL, TGM3, SULT2B1, PTHLH, SELENBP1, TNNC2, CLDN10, MMP1, CEACAM6, NUCB2, P4HA2, HOPX, DPT, SERPINE2, FSCN1, MYH11, FN1, TF, CLDN7, MUC7, PFN2, SERPINB1, CLU
Column: 41598_2022_21473_MOESM5_ESM.xlsx-Sheet1-Unnamed_1
Caption: The study flow chart and key goals are shown in Fig. **1**  Supplementary Table 1

Genes (1375): SFTPA1, IL10RB, MTNR1A, ANGPTL4, APOBEC3C, IL7, TGFBR2, IL10RA, VEGFC, HRG, IL13RA2, BPIFB2, SEMA4B, TFR2, LRP1, SLC11A1, LHCGR, CBL, NUDT6, PLSCR1, SEMA6B, TUBB3, BMP4, DEFB128, LALBA, ADAR, EDN3, NFKBIE, SEMA3A, FGFR4, AR, TGFB1, PGLYRP2, EBI3, CD3G, CD8A, ESR1, CD79A, TINAGL1, FCGR3A, KLRC2, MUC5AC, IL1R2, NOD2, PROCR, TNFSF13B, PDIA3, GDF5, DEFB131B, SEMA4C, ACO1, NDP, GH2, JUND, IFNA2, TLR8, GDF11, CD74, ADA2, SERPINA3, IFNGR2, CCL14, CXCL12, C3AR1, OGN, CCR7, S100A7A, NR2C2, SSTR2, TNFSF8, EIF2AK2, NRAS, REG1A, HLA-B, MCHR1, RBP4, ANGPT1, CTSE, GLP1R, THRB, FIGNL2, BPIFB6, PCSK1, TNFRSF25, S100A12, RAET1E, CXCL1, CTSS, NPFF, KIR2DS4, SCT, TSHB, SEMA6D, PTHLH, PTGER1, PTAFR, TFRC, DEFB121, GRN, IAPP, ALB, ZC3HAV1L, RXFP2, S100A2, GIPR, CXCL16, PDYN, HSP90AA1, ARG2, CCL7, TNC, ARRB1, NEO1, GPHB5, IL34, SLURP1, IL17RD, BECN1, LCN1, CCR4, NCK2, IL17B, FAM3D, CD1D, NFATC4, ANOS1, TEC, SLIT1, OSTN, IFNB1, SEMA3B, CCL22, CSHL1, CCL18, BPI, PSMD2, LTB, FABP4, LTB4R2, SH3BP2, LCN2, HTN1, HLA-DPB1, CSPG5, HLA-DMA, NR4A1, CR2, SAA1, PTGER4, SP1, IDO1, CMTM1, VCAM1, NCK1, TNFRSF12A, FCGRT, HCST, GDF6, BPIFA2, PTGS2, ACVR2B, ANGPTL5, PPY, INSL3, TNFSF18, SAA2, DEFB126, IL32, SEMA4A, SDC4, ADRB1, LILRB3, DES, RLN2, CCL1, FGF18, IL36G, CXCR2, CHGB, BRD8, HTR3D, TGFBR1, GREM1, MLNR, CLDN4, ELN, PGF, MX2, PAEP, FAM3B, PPBP, CD40, TKFC, SOCS3, IL12RB1, ANGPTL1, SDC1, TNFSF13, CREB1, PDGFRB, ORM1, IRF9, MASP1, CMTM2, ICAM1, RFX5, S100A10, RAC2, IL33R, PRLHR, HSPA4, HLA-DOA, HTN3, AGT, KRAS, KIR2DL3, APOBEC3F, REG3G, SEMA3C, CSF1R, SEMA5B, ROBO1, ROBO3, GRK2, TNFRSF14, TMSB10, IFNA16, DEFB134, DEFB129, RELA, LTB4R, CGB5, RLN1, TNFRSF11B, CDH1, CORT, KIR3DL1, UCN, IL18RAP, IFNAR2, HSPA2, CD8B, SLC29A3, RETN, FABP9, AVPR2, NR6A1, PLAAT4, PTH1R, CCR6, CD209, IFNGR1, FABP6, C8G, LIFR, HLA-E, RBP2, PAK4, PLXNB2, GDF9, KIR2DS3, CHP2, KDR, GNLY, ZAP70, FGFR3, SEMA7A, RABEP1, BMP2, PSMC3, CX3CR1, LYN, GALR3, GPR17, CXCL17, PRLH, PIK3CG, PPARD, LIMS1, VEGFB, CCL27, SEMA3G, AHNAK, IL9, TMSB15B, CER1, DEFB135, TAPBPL, FGF16, SYK, DEFB136, SOD1, CYLD, DEFA4, PGLYRP4, IL12A, HTR1A, PSMD8, ECPAS, CRIPTO, ESRRA, UNC93B1, IL23A, BIRC5, FGF10, GAST, GDF7, RAC1, NRP1, HLA-G, CD1E, MAPK14, DEFB4B, NFYA, IL4, STC1, IRF3, IL20, IRF5, ELANE, CCL19, HLA-DPA1, BMP8B, PTGER3, TNFRSF1B, CMTM8, CMTM4, HLA-DRB5, PDIA2, TXK, CHIT1, CCL28, SSTR5, GIP, DEFB4A, BPIFA1, PSMC1, ACVR1B, IL5RA, HSPA8, SBDS, IL1A, IL6ST, IFNA8, CCL5, MICA, BMP1, SFTPD, IGL, CCL3L1, AMBN, HTR3A, IL17A, FSHR, PTK2, GDF10, VIPR1, IL22, IL12B, IFIH1, S100A5, IFNA4, IGF1R, PRDX1, TMSB4X, BPIFC, CCR3, ISG20, CCL23, HSP90AB1, ARAF, PDK1, NEDD4, TYMP, TLR4, ERAP2, NRG1, KIR3DL3, TNFRSF19, TNFSF15, B2M, LTBP3, SDC3, S100A11, CALCRL, IGF2, KL, IFNA6, TLR3, AGRP, ITGAL, FGF4, TGFA, FGF2, PTGDR, CRIPTO3, FLT3LG, OBP2A, KIR2DL5A, IL27, UCN3, ADCYAP1R1, PGLYRP1, SLC40A1, S100A7, TNFRSF10D, CRLF3, RSAD2, BLNK, IL2RG, HLA-A, LTBP1, ICAM2, RNASE7, NGF, SPAG11A, CRLF2, TRIM5, NR0B2, VAV1, PSME1, IL17D, SEMA6A, S1PR2, SORT1, FGFR2, IFNK, APLNR, PSME2, MPL, HMGB1, THRA, ADRB2, MAPK3, IL36RN, DEFA5, IL1RN, IL15, KLRC3, NPPB, TAFA4, FPR2, XCL1, AQP9, NTF4, C5, SLIT2, GH1, SHC4, TMSB15A, IL19, CXCL6, VIP, S100A8, TNFRSF21, MAPT, CCL8, ENDOU, IKBKE, THBS1, STAT1, LGR5, SEMA6C, KITLG, IL17RE, PSMD6, PLXNC1, PDGFD, MUC4, PRKCQ, PIK3CD, IFNL3, QRFP, ULBP1, PPP3CB, JUN, LGMN, DEFB1, S100Z, FCER1G, A2M, AREG, WNT5A, MARCO, IL16, LTBP2, ARTN, CXCL8, STC2, S100P, DKK1, RASGRP1, ACTA1, PRKCB, ESR2, RELB, NR1H3, CCR9, TNFSF14, SPP1, AEN, KNG1, HTR3B, NR1D2, EDNRA, COLEC10, PROC, CHP1, CD3D, PLCG2, LCNL1, PAK6, SEMG2, CD4, NRP2, DEFB130A, ADM2, IL1R1, TNFRSF13B, NODAL, SYTL1, CXCR6, DLL4, CXCR4, OPRL1, TRAF3, CSK, SHC3, SPINK5, PLAUR, TLR2, CMTM3, CMTM5, PNOC, GFAP, ADIPOR1, F2R, DEFB119, NR1H4, S100A3, NR4A2, STAT3, IL17F, ADRM1, CXCL5, TNFAIP3, C5AR1, HJV, JAK2, INSL5, GRB2, KIR2DL2, AKT3, MC1R, MSR1, EDNRB, PRLR, MR1, TG, IL31RA, RXRB, CCR10, TAFA5, CGB3, HNF4A, S1PR1, MAPK1, PSMC2, EGF, PML, NR5A2, CX3CL1, CHGA, COLEC12, HSPA6, ULBP2, LEP, SH2D1A, NR1I2, FGF8, CCL21, CCL16, CANX, FGF7, CCL17, INSL4, BPIFA3, CD22, NOX5, GKN1, NFKBIA, PPIA, IFNE, MANF, ESRRB, PSMB8, CALCA, PGRMC2, CSF2RA, PLXNB1, XCR1, DEFB116, CSRP1, CCR1, PPP3CC, NPY, TNFRSF9, HSPA1A, DEFB132, DEFB105B, EPO, SCG2, PMP2, BST2, SST, LMBR1, NR1I3, GNRH2, BDNF, CCL26, IL11RA, RNASE2, GCG, NFKBIB, TAP2, PGC, TRIM22, SEMA4D, MET, BMP10, ITGAV, CAT, CTLA4, PSMC5, IL31, MC3R, DEFB110, TYROBP, IL21R, OLR1, LECT2, LEPR, TNFRSF17, BMP7, GNRH1, VIM, GDF15, TNFRSF10A, ACKR4, PDCD1, AGTR1, NR1H2, LPA, FGF21, GALP, IRF1, LOC102723407, NTS, MAP2K2, THPO, AVPR1B, FASLG, FGF11, MAPK8, CD86, C3, PSMD4, CXCL14, PTGER2, FGF17, NOX3, BTK, LYZ, TNFSF11, NCR3, SEMA4G, FABP12, PGLYRP3, NFYC, OPRM1, TAC1, PTX3, BMP5, NMB, BID, KIR2DS1, CKLF, HLA-DRB1, VEGFA, FGF23, DCK, RAET1G, VDR, TANK, OSMR, FAM3C, IGF1, HFE, ACKR2, BMP3, TCHHL1, CST4, EPGN, PSPN, SLC10A2, IL36R, EPOR, PRKCA, PI15, FURIN, HLA-DRB4, OPRD1, AGTR2, STAB2, MASP2, INSR, CD1C, BPHL, PRTN3, IREB2, DEFB104A, EDN2, FGFRL1, S100A16, AKT1, MAP2K1, PTH, LTA, CCL15, ELAVL1, RLN3, UBR1, SEM1, CSF3R, DEFB118, PLXNA4, IL38, FSHB, IL13RA1, DEFB103A, IFNAR1, SPAG11B, FABP5, FABP3, CCR8, PIK3CA, ITGB2, VGF, IL17RB, IFNA13, PSMD14, DEFB104B, HTR3C, GREM2, INHBA, PSMD10, DEFB113, RABEP2, GPR32, CCN1, S100A9, MSTN, FYN, IL1RAP, LCP2, SCTR, OAS1, LTF, DHX58, KIR3DL2, HDGFL3, CTF1, IFNL2, PIK3R5, PIK3R3, OSM, CXCR1, CSH1, JAG1, NDRG1, ROBO2, IL21, GLP2R, RARA, ZC3HAV1, CCL3, CXCL10, SERPIND1, RBP1, PTPN11, TGFB2, DEFB114, ESM1, NAMPT, CMTM6, TNFRSF11A, RNASEL, PSME3, AZGP1, VEGFD, TRIM27, TAP1, CXCL13, GMFB, POMC, NOS2, MAP3K8, INHBC, TBK1, LCK, MAVS, LCN15, EGFR, UBXN1, TNFRSF4, CIITA, MDK, HLA-C, CDK4, CCL11, IGF2R, DEFB103B, RNASE3, HLA-DQA2, PLXND1, IKBKG, IL20RA, FGF3, CGA, FGF6, LHB, PSMD11, GPHA2, ANXA6, CXCL3, ISG20L2, HDGF, INS-IGF2, CSF3, IL10, INS, LGR6, KLRD1, FCGR3B, SHC1, NR3C1, ADIPOR2, XCL2, CSF2RB, IFNA14, PPP3R1, NRG3, TNFRSF13C, IL23R, FCN2, TNFSF10, CMTM7, FGR, ILK, PLXNA3, PLAU, CD244, IKBKB, MIA, RXRA, PSMD7, GHRL, CD14, ULBP3, PDGFRL, IFNA21, PROK1, CMKLR1, GRP, CD70, SH2D1B, CXCR5, MAP3K14, PTGFR, APOBEC3A, LMBR1L, BMPR1B, PF4V1, NCR1, FABP2, MX1, ICOS, TNFRSF18, HAMP, PTGDS, IL13, RORB, PTN, BRAF, ANGPT4, BPIFB4, TSHR, INHBB, AMELX, HLA-DOB, AZU1, PSMD13, NOS1, AVPR1A, CRIM1, RETNLB, PIK3R1, NR4A3, FABP7, BTC, PRKCG, TNFRSF1A, S100B, CAMP, SRC, EED, DEFB107B, ADIPOQ, DEFA1, DEFB106A, CRHR1, TACR1, DMBT1, ANGPTL7, LTBR, DUOX2, SEMA3E, FOS, TRPC4AP, CRABP1, CTSG, BACH2, NR2E3, EDN1, PROK2, RIGI, IGK, GSK3B, TAPBP, CCL13, HSPA1L, PTPN6, IRF7, CD40LG, NR2F2, CLEC11A, DEFB130B, MCHR2, CD1A, IFNA7, DEFB106B, NLRX1, CCL24, IFI30, APOM, RASGRP3, INSL6, RARG, HRAS, CELA1, PSMD3, CD79B, WFDC2, CSF1, HLA-DMB, DEFB127, CSF2, TNFSF12, NR2F6, IL37, PLA2G2A, IL15RA, IL7R, PPARG, CYSLTR2, ACTG1, MMP12, DEFB112, LCN9, AP3B1, PPP4C, IL11, ENG, IL17C, OXTR, ORM2, CALCB, RFXANK, IL27RA, PTH2R, IFNW1, SEMG1, IL5, IL22RA1, KLRC1, CCL4L2, FGF19, TPT1, LCN10, PSMC4, VIPR2, ACKR1, CD48, NENF, TNFRSF10C, PENK, CNTFR, JAK1, ACVR2A, EREG, KIR2DL4, PSMD5, IL18R1, CTSL, CRLF1, IL36A, ERAP1, PRDX2, FAS, PIK3CB, PDGFC, TEK, TCF7L2, RAC3, HCK, IL2RB, NPPC, IFITM1, APOBEC3H, APLN, VTN, PRL, CD3E, SCGB3A1, SEMA5A, PPP3CA, PF4, CCL20, NCOR2, DEFB105A, PSMD1, PRF1, CCK, CGB1, INHA, LCN8, CSH2, TRH, OBP2B, IGH, ZYX, APOH, APOBEC3G, CCRL2, HBEGF, MIF, TLR1, DEFA1B, GHSR, SLPI, GALR2, TNF, FGF1, BPIFB3, IL9R, BMP8A, APOD, CALCR, TOR2A, HSPA5, PAK3, GPER1, NOX4, INPP5D, IL3, S100A6, ANGPTL2, KCNH2, CD320, GZMB, RARB, AVP, OPRK1, CBLC, CGB2, NRTN, IL24, GNAI1, MALT1, TNFRSF10B, PTGDR2, CXCL2, CGB7, TGFB3, FGF20, NPR1, RAET1L, FGFR1, CCR5, NR5A1, UTS2, CLCF1, IFNA5, IFNLR1, NFYB, PTPRC, DEFB108B, HMOX1, PDGFA, RXFP1, CTSB, IL26, TIE1, NOD1, NR2C1, CD81, S100A1, GHRHR, DCD, NFATC2, CDNF, PMCH, CASP3, GDF2, RORA, INHBE, GMFG, TNFRSF8, SEMA4F, CRH, NFAT5, FGF5, NR1D1, NTF3, RBP7, NMBR, GPR33, PDGFB, MBL2, MYDGF, IFNL1, F2RL1, CHUK, NR0B1, CXCL9, ACKR3, AMH, IFNA1, CARD11, NFATC3, CCL4, NFATC1, PLXNB3, CACYBP, LCN12, CRP, BCL10, MLN, ABCC4, IL12RB2, AGER, IL25, VAV2, DDX17, TMSB4Y, IL2, DEFB125, GPI, KLRK1, PLTP, OASL, BPIFB1, IL20RB, VAV3, FLT1, RFXAP, IFNA10, GUCA2A, PAK5, RBP5, TAFA1, HDAC1, MPO, BMP15, CNTF, CD19, AIMP1, RXRG, CCL4L1, KIR2DS5, TRHR, OGFR, SEPTIN7, SFTPA2, IL17RC, IL36B, S100A13, DEFB115, GDF1, HSPA1B, LOC102724971, LAT, SKIC2, IL1B, SLC22A17, NR3C2, MICB, ANGPTL6, NRG2, IL6R, KIR2DL1, HNF4G, CRABP2, HLA-DRB3, TK2, TNFRSF6B, PPARA, TYK2, CD1B, FPR1, LTBP4, BMP6, CD72, ADM, OXT, CCL3L3, ITK, LRSAM1, PTH2, RXFP3, OSGIN1, GHRH, NR2E1, TGFBR3, TAFA3, FGF13, IFNA17, IL4R, LACRT, TNFSF4, CD28, MC2R, UTS2B, DEFA3, ECD, GCGR, LANCL1, NFKBIZ, KLRC4, SEMA3F, TMPRSS6, PLCG1, SHC2, LEFTY1, TAFA2, TXLNA, SECTM1, IL18, PCSK2, CCL25, CRHR2, HLA-DQA1, GRAP2, HTR3E, PDF, PI3, GDF3, FGF22, CXCR3, TLR7, ACVRL1, NR2F1, FLT3, FGF14, CXCL11, FGA, CCL2, PPP3R2, TNFSF9, HGF, C5AR2, RORC, IL17RA, BCL3, PIK3R2, NGFR, BMPR2, ESRRG, IFNG, LCN6, DEFA6, HLA-DQB1, MC4R, FGF9, PLXNA1, SOS2, DEFB124, FLT4, IL22RA2, PSMC6, TPM2, GNRHR, SOCS1, CYBB, GAL, NPPA, BMPR1A, LEAP2, CCN3, PYY, PDGFRA, DAXX, UCN2, SSTR1, AMHR2, FGF12, LIF, CETP, CCN2, UMODL1, CDC42, CBLB, IL2RA, ANGPTL3, CLEC4M, SDC2, LBP, CD247, S100A14, EPPIN, SOS1, MMP9, MTNR1B, DEFB123, GHR, NOX1, PTK2B, NFKB1, SEMA3D, IL6, GBP2, HLA-F, DUOX1, AKT2, FCGR2B, IL33, S100G, DEFB107A, NCR2, IL3RA, RHOA, PGR, PAK1, JAG2, NRG4, DEFB131A, PLXNA2, NPR3, WFIKKN1, CYSLTR1, TSLP, KLKB1, R3HDML, RAF1, LEFTY2, CALR, PAK2, HLA-DRA, ISG15, LGR4, CMA1, ACVR1C, STING1, GDNF, CGB8
Column: 41598_2022_21473_MOESM5_ESM.xlsx-Sheet1-Unnamed_2
Caption: The study flow chart and key goals are shown in Fig. **1**  Supplementary Table 1

Genes (839): CCNA1, ANKRD1, ERVV-2, CEACAM1, PLA2G2A, CAPN6, MAGEA6, SCGB3A2, ADH7, ACKR1, SPDYC, WFDC2, ASPA, HSPB6, MIOX, OR2B6, GPR149, VEGFC, SMYD1, CXCL11, LCN1, TTC9, MAGEA10, SORBS1, PTGIS, COL6A1, GARIN1B, SPANXD, AGFG2, MMP12, MYRIP, SLC25A4, LIN28B, PHKG1, TTN, CTSV, MT1X, MYL1, CA9, TF, CYP27B1, KRTAP11-1, AEBP1, PGD, DCD, TGFBR3, PLOD3, MAOB, SORBS2, COX7A1, UBE2S, GAST, CLDN8, RBP1, SOD3, STC2, GTSF1, FZD2, AQP3, FMO5, AADAC, MYOZ1, TNNT1, FLNC, DIO2, ACTN3, GPD1, CASQ1, NEBL, KRTAP19-1, IDO1, KIF14, TFF1, CPEB3, FAP, LRRTM1, ECM1, PPP1R3C, NKX3-2, TRIP13, REG1A, SERPINB2, COL6A2, GNE, ALPK3, LTBP1, TGM3, MYO10, ENDOU, MAGEA4, HOXA10, MAGEC2, NR3C2, NGB, EGR3, SYNGR1, MUCL3, EVPL, MYH7, CRAT, MITF, TPX2, AZGP1, STATH, SLC28A1, COL16A1, MIA, PAX9, CRISP2, BCAS1, TMPRSS11B, GPR12, OASL, TRIP10, TOX3, ACSM1, TJP3, SFRP1, KRT7, BARX2, SRPK3, PRUNE2, CSTB, CLDN10, TPBG, FHL1, FSD2, DKK1, FAM107A, FOXI3, CSN2, MAGEB2, ANGPTL7, MAGEB6, TNNT3, GPD1L, CYP2E1, KRT36, KLK13, SERPINB1, CKMT2, COL2A1, CHGB, SAGE1, SPINK5, FSTL3, CST4, MFAP4, ASB11, MYBL2, LAMB3, S100A1, NTMT2, PLPP4, CHRM1, HSPB2, ADAM8, COL11A1, CASQ2, NREP, DLK1, BGN, HTR2C, ITM2A, HTN3, PLAU, ALDH9A1, KHDC1L, KRTAP3-2, LYPD8, NEFL, TSPAN8, ALOX12, PTX3, FOXD1, FGF7, TNC, KRT17, PDLIM3, CSPG4, IGFBP3, PFKM, TFF3, LRTM1, SERPINE1, IFNK, CILP, SCN1B, HLF, KLF4, FAT1, SNTN, CHIT1, LRRC26, LMOD1, BTC, CCNB2, CRISP3, HOXC8, AMOT, FGF19, PAEP, STRA8, GLRB, PLA2G7, CIDEC, CKS1B, TRIML1, GAMT, SGCA, DLX2, RPE65, LHX1, ARTN, DPP6, CHST2, FXYD1, LDB3, PTGDS, PRH2, MGP, LPL, CYP4F12, MLANA, AURKB, SLC6A4, CCL20, ART1, PITX1, ACADM, GPRASP1, ACTN2, PDK4, CAPN5, CALML6, IL24, NUCB2, IL11, PITX3, HOXB13, ACADSB, TPM2, FSCN1, BTG2, CA2, HOXB9, TFRC, LIM2, MUC21, COL4A5, CST5, CX3CR1, CLDN4, SCG5, ENTREP1, TRAM2, ITGA3, DSC1, NT5E, GABRP, APOC1, CAV3, PTHLH, MYBPC2, GATA4, HOPX, CLIC5, HRC, C7, HHLA1, SOCS1, ENO3, PMEL, CYP2F1, KRT84, IL6, ID4, NOBOX, PCP4, GP2, CSF2, ADAMDEC1, TMT1A, EPB41L3, PRAME, TK1, GPR176, TLE2, LIMCH1, ADAM23, HOXC10, IDI2, DISP3, ALDH1L1, PLOD2, ATP10B, CD24, AURKA, GPRC5B, PLEKHA6, SNAI2, PKMYT1, GLP1R, MYBPC1, MAGEA12, ZFP42, PRH1, SMR3A, PNMA6E, FN1, CNTFR, SOHLH1, LOX, EPHX2, TYRP1, ATP1A2, PTK7, CYP2C18, NR5A1, CCL11, SPINK9, HOXA11, MYOM1, CHAD, F10, ZNF280A, HMGCS2, ITGA5, MYL3, CLDN7, CRNN, ZIC5, CAP2, HOXD10, AADACL3, ENO2, TCN1, DPPA2, CDC20, GMDS, DES, XAF1, HSD17B6, FBP2, FABP3, GAS7, FBXO40, AOX1, CGB8, JCHAIN, FADS3, TGM1, RNASE4, VCAN, IFI35, MGAM2, TM7SF2, MAGEA9, PSCA, GULP1, MUC22, SCEL, ADIPOQ, RYR1, IL22, SPANXC, STK39, KRT85, FRZB, S100A8, BPIFB1, PAGE2, MYH6, RCAN2, CDH11, TNFSF4, KLK1, ELF3, IFI44, CT45A1, TAC1, TMPRSS11D, HOMER3, NKX2-2, COL13A1, PPEF1, ETNPPL, MPO, TMEM158, FEZ1, SLC24A5, TGFBI, CAPSL, NRG2, ETFDH, GRIN2D, FABP7, KRT35, CGB5, CLDN3, SLC13A2, GJB1, PLAC1, RRAD, DPT, PEG3, RPL3L, ZFP36, MS4A8, PDIA2, PIGR, CA3, KLK11, TLX3, TRARG1, FOLR3, CKS2, CYP26A1, PYGM, FUT6, ADAMTS2, MYLK3, MYL11, SYNM, SASH1, P4HA1, HPGD, CXCL8, ARPC1B, NLRP7, LHX2, MYF6, XPNPEP2, PRB3, PTN, CENPA, SEC61G, HSD3B1, LRRC15, CALB1, COL6A3, DDX53, ODC1, SULF1, SCNN1B, TMEM72, CDKN2A, COL4A6, NELL2, COL8A1, ACTA1, SLCO1B1, IFI30, CCL2, UCHL1, TEX26, PGF, TNNI1, GDF10, SUN3, IFI6, MMP11, ABLIM3, PTX4, OCLN, CEACAM7, LAMP3, BPIFA2, SLC6A1, SLPI, TNNI2, EYA2, PPP1R1A, HOXD13, SPP1, SMCO1, THBS2, SLC4A4, HLA-G, RPL39L, KRTAP3-1, ADH1B, TDO2, DLG2, CSN3, CHRDL1, CAND2, EXTL1, KRT32, IFIT2, GNG7, MAGEA1, FNDC5, UBL3, NID1, DMD, SERPINE2, SHOX2, TCAP, IFIT1, CSAG2, OR6C70, CSAG3, CSTA, COL4A2, PROM1, ASB15, SLCO1B3, AQP1, CSAG1, PEBP4, MICB, TACSTD2, CDKN3, COX6A2, CNGB1, DNASE1L3, GPNMB, CDH19, HOXC12, PPP4R3C, TNNC2, NR4A1, KRT31, ASCL3, CYP11A1, IQCM, SLC2A4, CLCNKB, SPARC, MORN5, AMPD1, TMEM212, MAGEA9B, METTL21C, LTF, LPIN1, MCM2, UBE2C, PLIN4, PFN2, ITGA7, MYH11, CCL23, MFAP2, DUSP5, ACOX2, APOL1, HTN1, NEB, ARSF, HP, MYOC, HDGFL1, LGALS1, RRAGD, SCNN1A, CFD, CYP4B1, PLN, ZFR2, DUSP1, GPRC6A, CDC6, MYH2, CXCL10, CTSC, NT5C1A, ADGRG2, HMX2, ALPP, GPR50, KRTAP13-1, MOGAT1, KLF7, KCNA5, MAGEA11, INHBA, AQP7, SLITRK5, PRR27, MUC7, TOP2A, KBTBD13, HKDC1, TMOD1, ALDH1A1, CTAG2, KAT2B, EMP1, SPANXB1, COL4A1, PLP1, SMCP, THY1, CA6, ZBTB16, CYP2A13, MB, FADD, KLHL33, ANK2, CLU, NXPE4, POSTN, CAPN3, NAA11, SELENBP1, OAS2, PIP, TMPRSS2, CTSG, SP8, AGRN, RNASE10, FADS1, TMSB15A, CHL1, CFTR, EXPH5, CDH3, LAMC2, MMP3, NRG1, SLC16A6, LOXL2, FIBCD1, SVIL, MAL, MYO1B, P4HA2, FAM216B, WFDC6, KRTAP13-2, KRT33A, DMBT1, HBB, FOXM1, HOXB7, KRT13, HOXC11, THRSP, COBL, IL1B, TMEM210, MYL2, MAGEA3, RSAD2, AGR2, SGCG, MYOZ3, GABRG2, STMND1, COL7A1, FLG, ZNF185, TLX2, IGF2BP1, GATM, LUM, NR4A3, LAMB1, PPL, NMU, CRYAB, GMPR, SOST, NTS, DKK4, IGF2BP3, CRYM, PDE6A, MALL, MGLL, ZG16B, KRT4, DHRS2, EEF1A2, EDN3, RFC4, CEACAM6, DEFB1, PDE4DIP, CDSN, COX7B2, LPCAT1, CTCFL, HOXD12, CYP2J2, PTPRN2, SHCBP1L, OLR1, ZPBP2, GRM4, MAGEC1, BRDT, LAMA3, KRT76, ABRA, CSRP3, HOXA13, SCGB1A1, FUT3, PHYH, SYT1, COL10A1, LYPD3, ART3, ACTG2, MMRN1, IFI27, TYR, IL1RN, MMP1, TIMP4, SLC26A2, LHX9, MSMB, PRB4, CKM, GBX2, ATP8A1, KIF2C, MAGEB1, COL1A2, MMP13, COL5A2, ABLIM1, CAV1, ANXA9, SLN, EPHB2, ITGA6, SPRR1A, NDC80, SLC38A3, APOBEC4, CDC25B, PAIP2B, ADAMTS20, CT45A10, AKR1C3, DYNAP, CXCL9, AQP4, LHX5, DHRS7C, TRIML2, SCGB1D2, ZIC1, LPO, COL3A1, SULT2B1, SLC16A7, MUC4, TMEM213, BCAT1, SCGB2A1, STRIT1, CHI3L2, FBN2, KRT33B, PITX2, CACNB4, MYOM2, BST2, ONECUT3, PRR4, AQP5, GAGE2A, TYMP, SLURP1, BLNK, FST, FOXL2, HSD11B2, MMP9, FOSB, ERBB3, ABCA8, FOXF2, ADH1A, SH3BGR, CEACAM5, AMIGO2, IBSP, PROCR, NKX2-4, CMA1, SPARCL1, HTRA1, SMAGP, ANXA1, HOXD11, CACNA1B, MT1A, PPP1R3A, UPK1A, GPX3, APOD, NID2, SMC1B, ERICH3, ISG15, CXCL12, MUC5B, ENPP4, SMARCD3, FCER1A, PLIN1, FOLR1, PPARG, CNTNAP2, PKIA, PRSS3, AOC3, MMP10, PXDN, SMR3B, MSTN, PADI2, BEX4, S100A9, CYP3A5, MICAL2, IFIT3, IFI44L, ATP2A1, LCN2, ALDH3A1, GOLGA6L7, ACACB, TNNC1, HOXC4, FMO2, FOS, HMGA2, CH25H, PRB1
Column: 41598_2022_21473_MOESM5_ESM.xlsx-Sheet1-Unnamed_3
Caption: The study flow chart and key goals are shown in Fig. **1**  Supplementary Table 1

Genes (24): SPINK5, SLURP1, CXCL8, RBP1, PTN, S100A8, ISG15, MMP9, CCL2, MMP12, ENDOU, PTHLH, IL1RN, TNC, ACKR1, PLAU, SPP1, S100A9, LCN2, ACTA1, APOD, SLPI, BLNK, AZGP1
Column: 41598_2022_21473_MOESM5_ESM.xlsx-Sheet1-Unnamed_4
Caption: The study flow chart and key goals are shown in Fig. **1**  Supplementary Table 1

Paper: PMC9584951
